Source: Rummagene, which extracts columns of genes from supplementary tables. Genes are given as human symbols even where the study used another organism, and not in the table's order.

Genes (40): ADAMTS9, CPEB4, CTNNBL1, DNAJC27, FAIM2, FTO, GNPDA2, GPRC5B, GRB14, HOXC13, KCTD15, LINGO2, LRP1B, LY86, LYPLAL1, MAF, MAP2K5, MC4R, MSRA, MTCH2, MTIF3, NEGR1, NFE2L3, NPC1, NRXN3, NUDT3, PCSK1, PFKP, PRKD1, PTBP2, PTER, QPCTL, RPL27A, RSPO3, SEC16B, SLC39A8, TMEM160, TNNI3K, TRA2B, VEGFA
Column: pone.0110890.s001.docx-0-Nearest_gene
Caption: were available in all the three cohorts in the present study (Table S1 in **File S1**)  Table S1. Information on the 50 SNPs included in the study. The individual SNPs are sorted by refSNP (rs) number and grouped according to their associated trait. Table S2. Interaction between 50 adiposity-related SNPs and dietary protein replacing either carbohydrate or fat in relation to change in BW or WC in the three cohorts. Corrected p-value: Adjusting for multiple testing through Bonferroni correction of the 50 test performed. Table S3. Protein intake within energy balance and BMI SNP-score level.(DOCX)  Click here for additional data file

Paper: PMC4211714
